Gene lists read by software from the paper's tables and supplementary files (Rummagene). Names were converted to human gene symbols, whatever the organism studied; row order is not kept.

Genes (15): LDHA RPS9 LDHB YWHAZ SDHA RPL18 B2M RPL8 HPRT1 RPS18 GAPDH TFRC RPL4 ACTB PGK1
Column: srep15425.nxml--Gene; srep15425.nxml--HKG_Name; srep15425.nxml--HKGs
Caption: In both 3**5**  Results of stability among 15 candidate genes computed by 4 algorithms using 35 bottlenose dolphin blood samplesGeomean of Ranking ValueHPRT1PGK1ACTBRPL4LDHARPS9B2MGAPDHRPS18TFRCRPL8YWHAZRPL18SDHALDHB

Paper: PMC4614023
